Paper: PMC3174972
Source: Rummagene, which extracts columns of genes from supplementary tables. Genes are given as human symbols even where the study used another organism, and not in the table's order.

Column: pone.0024582.s010.docx-0-Gene_name
Caption: up-regulated in both mouse and human tumors showed marginally significant predictive power (Table 2, **Table S7**)  Genes down-regulated in both c-Met tumors and human HCC that have significant predictive power for survival. (DOCX)  Click here for additional data file
Genes (583): AADAT AASS ABAT ABCA2 ABCC3 ABHD18 ABI3 ABLIM3 ACACB ACADSB ACAP1 ACBD4 ACKR1 ACOX3 ACP5 ACY1 ADAMTS13 ADAMTSL3 ADGRA2 ADIPOR2 ADPRM AGER AGPAT2 AGXT AK3 AKR1C1 AKR1D1 ALDH1A1 ALDH1B1 ALDH1L1 AMDHD1 ANGPTL6 ANKDD1A ANKRD46 ANO9 APBA1 APOA5 APOL3 APOL6 AQP1 AQP11 ARG1 ARHGAP26 ARHGAP9 ARL4C ARL4D ARRDC2 ARRDC4 ASPA ASPHD2 ASS1 ATG2B ATP10D ATRNL1 BACE2 BAG4 BANK1 BDH2 BHMT BHMT2 BMP1 BMP2 BMP6 BTBD6 BTD BZW1 C11orf71 C1R C8B C9 CA1 CA11 CALN1 CAMTA1 CASP7 CAT CBS CCDC148 CD160 CD163 CD207 CD209 CD247 CD300E CD38 CD55 CD5L CD68 CD79A CDH15 CDH26 CEACAM6 CERCAM CES2 CFD CFH CFHR2 CHRNA4 CLEC1B CLEC4F CLEC4G CLYBL CMYA5 CNR2 COL11A2 COL13A1 COLEC10 COLEC11 CORO2B CPLX4 CPS1 CPT2 CREBL2 CRYL1 CSTA CTH CTRL CTSC CUX2 CXCL12 CXCL2 CYB5D2 CYP1B1 CYP2C19 CYP2J2 CYP3A4 CYP8B1 D2HGDH DAAM1 DACT3 DAPK1 DCPS DCXR DECR2 DENND1C DGKA DHTKD1 DHX58 DIO1 DIO3 DIPK1A DIXDC1 DLG3 DLL1 DNAAF3 DNAH2 DNAJA1 DNAJC15 DNASE1L3 DOCK8 DPF3 DPP10 DPYD DTX4 DYNLT1 EBPL EDAR EEF1A1 EGR3 EHD3 EPB41L3 EPHB6 EPOR ETFDH ETNPPL EYA2 F10 F2RL1 F2RL2 F8 FAHD1 FAIM2 FAM13A FAM174B FBN1 FBP1 FCMR FCN2 FCN3 FCRLA FEZ1 FGA FGFR1 FGFR2 FGR FHOD3 FKBP5 FNDC4 FNDC5 FPR1 FPR2 FRY FTCD FUCA1 FUOM FUZ FZD8 G6PC1 GALM GAS1 GATA4 GBE1 GCDH GCH1 GEMIN4 GGT6 GHR GID4 GIMAP6 GJA4 GJB2 GLCE GLDC GLI2 GLS2 GLYAT GNMT GOLGA7B GOT1 GP1BA GPNMB GPR18 GPT2 GRPEL1 GSTT1 GYPC GZMH HACL1 HAGH HAMP HAVCR2 HDX HEBP1 HEYL HGSNAT HINT2 HNMT HOMER2 HOXB6 HRC HSD11B1 HSD17B13 HSD17B6 ICOS ID4 IDO2 IFI44L IFNAR2 IGF1 IGFALS IGFBP2 IL13RA1 IL13RA2 IL1RAP IL20RB IL24 INSIG1 IRF2 ISOC2 ITCH ITIH1 ITIH3 JAM2 KALRN KAT2B KCNA3 KCNK5 KCTD15 KDR KHK KIAA0753 KLHL24 KLRK1 KYNU L3HYPDH LAMA1 LBP LEFTY1 LIMS2 LIN7A LIPJ LPIN2 LRAT LRP6 LRRC28 LRRC4 LRRC4C LRRTM3 LSM6 LURAP1L LYRM7 MACO1 MACROD1 MAGIX MAMDC2 MAP9 MAPK8 MAPRE2 MARCO MASP1 MASP2 MAT1A MCC MCCC2 MCEE MDH1B MEIS2 MFSD2A MGAM MGLL MGMT MMD MN1 MPDU1 MPDZ MPPED1 MS4A1 MSRB1 MTARC1 MTHFD1 MTHFS MTUS1 MYH11 MYLIP MYO16 MYO3B MYOZ3 N4BP2L1 NAGLU NALF1 NARS2 NAT1 NCMAP NDUFA5 NDUFAF1 NECTIN3 NEIL1 NEK11 NFIA NFIB NGFR NLRC3 NMRK1 NNMT NOD2 NPW NQO2 NRG3 NRG4 NTN4 NTRK2 NUP62CL OAF OASL OCEL1 OIT3 OLFML1 OTC OXT P2RY1 P2RY13 PANK1 PAOX PAQR3 PBLD PCCA PCDH9 PCK1 PDCD2 PDE3B PDE7B PDE9A PDIA5 PEG3 PELI1 PEX7 PGM2L1 PGRMC2 PHGDH PHYHD1 PIGL PIGR PLAT PLCL2 PLEKHB1 PLPP6 PLXDC2 PNPLA3 PPM1K PPP1R3B PPP2R1B PPP3CA PREX1 PRG2 PRICKLE1 PRKAG2 PRKCE PRKCQ PRPS1 PRSS21 PTCD2 PTEN PTGDS PTGR3 PTGS1 PTGS2 PTH1R PTPRB PVALB PXMP2 PYGL QDPR QSOX1 RAB27A RAB32 RAB38 RANBP3L RAP1GAP RASGEF1B RB1 RBFA RBM46 RCBTB2 RETSAT REXO1 RGS7BP RHOBTB1 RIDA RIN1 RND2 RNF125 RNF130 RNMT ROPN1L RPAIN RPGRIP1 RPL26 RPL34 RPS6KA1 RPS6KA2 RSPO3 RXRA S100A13 S1PR5 SAMD12 SAMHD1 SARDH SC5D SCIMP SCNN1A SCRN1 SDC4 SDHB SDS SDSL SEC14L4 SEMA6A SEPTIN1 SERPINA3 SERPINA5 SFXN5 SGK1 SH3GL2 SHFL SHMT1 SHPK SIGLEC1 SIGLEC11 SIRT3 SKAP1 SLC10A1 SLC13A5 SLC16A6 SLC16A9 SLC17A2 SLC1A2 SLC20A2 SLC22A7 SLC25A15 SLC25A25 SLC25A47 SLC27A5 SLC2A2 SLC2A9 SLC30A1 SLC37A4 SLC38A4 SLC39A8 SLC45A3 SLC47A1 SLC60A1 SLC67A2 SLC6A13 SLC7A2 SLCO2B1 SMAD9 SMARCA2 SMIM12 SMPDL3A SNED1 SOCS2 SOD2 SOD3 SPART SPATA6L SPNS2 SPOCK2 SPRYD4 SRR SS18 ST3GAL4 ST3GAL5 ST7 ST8SIA4 STAP1 SUCNR1 SURF2 SYDE2 SYNE1 TAGAP TARS3 TAT TCIM TCN2 TDO2 TDRD1 TEK TENT5C TEX12 TFF3 TFR2 THAP1 THRB THRSP TIMD4 TIPE3 TLCD3A TMCC3 TMEM100 TMEM134 TMEM140 TMEM192 TMEM268 TMOD1 TMPRSS6 TMT1B TNFSF10 TNIK TOX2 TPD52L1 TPST1 TRAK1 TRIM2 TSPAN7 TTPA TUBB1 TUBB6 TXNRD3 UBXN10 UGT2B7 UMPS UPP2 UQCRFS1 UROC1 VIPR1 VIPR2 VPS13D VSIG4 WBP1L WFDC1 WFDC2 WNT2 WNT9B XG YPEL2 ZBTB16 ZCCHC24 ZKSCAN7 ZMAT1 ZMYND15 ZNF276 ZNF395 ZNF680
